Source: Rummagene, which extracts columns of genes from supplementary tables. Genes are given as human symbols even where the study used another organism, and not in the table's order.

Genes (5): GAPDH, HMOX1, FTH1, GPX4, PTGS2
Column: fmicb-13-841662.nxml--Gene_name
Caption: qPCR Mix (2×) was used for QRT-PCR. The primers utilized here are shown in (**Table 1**)  Specific gene primes sequencesHO-1FTH1GPX4PTGS2GAPDH

Paper: PMC9063750
